Gene lists read by software from the paper's tables and supplementary files (Rummagene). Names were converted to human gene symbols, whatever the organism studied; row order is not kept.

Genes (113): ACSF2, ACTR8, ADAMTS20, ADGRL3, ANGPTL3, ANKRD34B, ATP1B2, BBOX1, BIN1, BTK, C1QB, CALU, CBS, CD1A, CHI3L2, COX6C, CSNK2A1, CYRIB, DBF4, DDI2, DEPDC5, EIF3A, EIF3M, EVI2B, FAM114A2, FBXL17, FGFRL1, G6PC2, GEMIN7, HAX1, HIP1, INKA2, ITGA1, KBTBD13, KHNYN, KIAA0513, KIF15, KRT6A, LRRC4, LZTS1, MACROH2A2, MARCKSL1, MAT2A, MBIP, MFSD8, MPL, MUCL1, MXRA7, NARS1, NBPF14, NIT2, NPRL2, NRAP, OLFML3, OPN5, OR1C1, OR51A4, OR7D4, OXLD1, PDC, PGC, PIK3R3, PNPLA7, PORCN, PPP1R37, PPP2R1A, PREP, PROSER3, PSD3, QRFPR, RAB33A, RAB7A, RASSF8, RBBP9, RCAN2, ROCK2, RPAP3, RPS6KB1, RSPO3, S100A11, SELENOM, SHMT1, SIM2, SLC22A5, SLC30A10, SLC30A7, SLC5A9, SLC7A11, SNPH, SPECC1, SPINK9, ST6GALNAC4, SWSAP1, TERB2, TMEM151B, TMEM67, TMOD3, TRIM15, TRMT112, TSC1, TSC2, TSKS, TSN, TSPAN8, URI1, VAMP8, WDSUB1, WNT9B, YBX3, ZBTB42, ZNF407, ZNF668, ZNF750
Column: media-2.xlsx-Candidate_gRNA_LFC-Gene_ID
Caption: across 18,906 genes total (full CRISPR screen gRNA count data can be found in **Dataset 1**)

Paper: PMC10760100
